Gene lists read by software from the paper's tables and supplementary files (Rummagene). Names were converted to human gene symbols, whatever the organism studied; row order is not kept.

Genes (5): LYPLAL1, PPP1R3B, NCAN, GCKR, PNPLA3
Column: v1.xml-Table_3-AA_meta-analysis_N_3_124

Paper: PMC3782998
